Paper: PMC11600222
Source: Rummagene, which extracts columns of genes from supplementary tables. Genes are given as human symbols even where the study used another organism, and not in the table's order.

Column: ADVS-11-2406318.nxml-Table_1-Protein
Genes (9): ALKBH5, FTO, IGF2BP1, METTL1, METTL14, METTL3, NSUN2, NSUN5, WTAP

Column: ADVS-11-2406318.nxml-Table_1-Interactor
Genes (8): ALYREF, HDAC1, IGF2BP1, NPM1, USP5, WDR4, YTHDC1, YTHDF2

Column: ADVS-11-2406318.nxml-Table_2-Protein
Genes (8): FTO, IGF2BP1, IGF2BP2, METTL14, METTL3, NSUN2, VIRMA, YTHDF2

Column: ADVS-11-2406318.nxml-Table_2-mRNA_substrates
Genes (20): ATG5, BMP2, CSTA, DDIT3, DOP1B, EGR1, HK2, MIB1, MTA1, MYC, NTN1, PLK1, PRSS8, SIRT6, SOX8, TLR9, TRIB2, TRIM29, TRPC3, YAP1

Column: ADVS-11-2406318.nxml-Table_3-Protein
Genes (8): ALKBH5, FTO, IGF2BP2, METTL14, METTL3, NSUN2, WTAP, YTHDF2

Column: ADVS-11-2406318.nxml-Table_4-Modification
Genes (25): ALKBH3, ALKBH5, CEP170, FOXM1, FTO, IGF2BP1, MCOLN1, METTL14, NSUN6, PTEN, PUS7, RNF43, TET1, TGFB2, TINAGL1, TRAF1, TRMT6, TRMT61A, VIRMA, WDR4, WTAP, YBX1, YTHDC1, YTHDF1, YTHDF3
